Paper: PMC6309628
Gene lists read by software from the paper's tables and supplementary files (Rummagene). Names were converted to human gene symbols, whatever the organism studied; row order is not kept.

Column: v1.xml-Table_5-Enzyme; v1.xml-Table_6-Enzyme
Genes (9): CYP1A2, CYP2A6, CYP2B6, CYP2C19, CYP2C8, CYP2C9, CYP2D6, CYP2E1, CYP3A4
